Source: Rummagene, which extracts columns of genes from supplementary tables. Genes are given as human symbols even where the study used another organism, and not in the table's order.

Genes (28): MBD4, RPA3, XRCC4, RNF168, ATR, POLK, SUCLA2, ERCC1, PRIM1, RAD23B, XRCC2, SCO2, TYMP, RAD51C, MLH1, CDT1, PMS1, PCNA, POLE2, HUS1, UBC, DDB2, PRIMPOL, DCLRE1C, PRIM2, XPA, WRN, RAD1
Column: 2645090.f2.txt--Unnamed_1
Caption: Table S2: top 28 genes in the PPI network  Click here for additional data file

Genes (186): RAD51C, PIF1, GADD45A, DNMT3A, SLC25A4, ERCC6, SPIDR, RAD17, TK2, LIG4, UBE2T, RRM2B, ALKBH2, POLK, MPG, RAD51D, SLX4, ABL1, TDG, CDK7, BRCA1, RAD54L, RPA2, RPA3, OGG1, MLH3, ERCC3, GTF2H4, DNMT3B, MGME1, POLE2, RFWD3, GTF2H1, FANCC, MCM4, REV1, NBN, MBD4, POLA2, MUTYH, RAD51B, CHEK2, BRIP1, ALKBH1, MPV17, DNA2, ERCC6L2, TOP3A, POLD4, NTHL1, REV3L, SUCLA2, MSH2, HELLS, RECQL, RAD50, RAD52, PRIMPOL, BLM, POLG2, RAD23B, FANCI, PNKP, PRIM2, MLH1, XRCC2, RFC1, PRIM1, ERCC5, POLE3, RAD9A, EP300, DDB1, PARP1, POLR1C, HELB, SSBP1, TOP2A, PRKDC, ERCC4, WRN, POLE4, RPA1, POLR2L, GTF2H5, DGUOK, RAD18, RECQL4, UBE2N, ATM, TFAM, DCLRE1B, XPA, FANCE, POLI, SUCLG1, MGMT, MCM9, FEN1, TONSL, DDB2, TOP1, POLH, MSH6, LIG1, SMUG1, CDKN1A, HMGB1, XPC, XRCC4, TP53, EDAR, POLD2, ATR, POLG, MCM8, DNTT, POLN, RNASEH1, XRCC3, NEIL2, UNG, DNMT1, FANCM, LIG3, NEIL3, KRAS, ERCC2, XRCC5, CDT1, TP53BP1, RNF8, MSH3, TDP2, TOP2B, PMS1, HUS1, UBC, RAD54B, RNF168, DCLRE1C, SFR1, POLD1, MAD2L2, FANCD2, MDC1, POLR2A, FANCG, SCO2, OPA1, CHD1L, POLB, MUS81, POLQ, CHEK1, TDP1, POLL, XRCC6, XRCC1, APEX1, TOPBP1, RNF113A, FANCL, RBBP8, FANCA, POLE, DCLRE1A, APTX, FANCF, POLD3, ERCC1, PCNA, RAD51, ERCC8, BRCA2, RAD23A, EXO1, TYMP, UVSSA, PALB2, POLA1, ERCC6L, ALKBH3, RAD1, POLM, FANCB
Column: 2645090.f1.txt--gene
Caption: Table S1: 29 prognosis-related DNA repair genes were significantly predictive of prognosis in DLBCL patients by univariate Cox regression analysis (p < 0.001)  Click here for additional data file

Genes (14): RAD23B, SCO2, RPA3, TYMP, UBC, XRCC2, DDB2, PMS1, PCNA, POLK, RAD1, PRIMPOL, WRN, CDT1
Column: 2645090.f3.txt--gene
Caption: Table S3: coefficients of 14 selected DNA repair genes  Click here for additional data file

Paper: PMC9587677
